Paper: PMC6606025
Gene lists read by software from the paper's tables and supplementary files (Rummagene). Names were converted to human gene symbols, whatever the organism studied; row order is not kept.

Column: elife-43877.nxml--HGNC_ID
Caption: genes with increased expression in the fissure and 26 with decreased expression (Figure 3b; **Table 3**)  Fissure-Specific Differentially expressed genes (q < 0.05; LogFC:≥1.5 and ≤−1) at all stages analysed.Genes with increased expression are depicted in greyNTN1PAX2ALDH6novel geneSMOC1CYP1B1RTN4RL1TFECVAX1GALNT6CHRDL1RGMBALDH1A2TMEM61GHRHRBM24PRRX1FGF8SPARCL1CP49MSX2GRIFINUNC5BCYTL1CRYBA1CRYGNLYPD6TBX5ALDH1A1MIPCRYBA4CRYBB1BFSP1
Genes (32): ALDH1A1 ALDH1A2 ALDH1A3 BFSP1 BFSP2 CHRDL1 CRYBA1 CRYBA4 CRYBB1 CRYGN CYP1B1 CYTL1 FGF8 GALNT6 GHRH GRIFIN LYPD6 MIP MSX2 NTN1 PAX2 PRRX1 RBM24 RGMB RTN4RL1 SMOC1 SPARCL1 TBX5 TFEC TMEM61 UNC5B VAX1
